Source: Rummagene, which extracts columns of genes from supplementary tables. Genes are given as human symbols even where the study used another organism, and not in the table's order.

Genes (6): C9orf72 CHCHD10 GRN MAPT TBK1 VCP
Column: fnagi-13-699836.nxml--Gene
Caption: was usually included and analyzed as the most important phenotype of FTLD (summarized in **Table 2**)  Identified mutations in Chinese bvFTD patientsMAPTGRNC9orf72CHCHD10VCPTBK1

Paper: PMC8297439
